Paper: PMC6162282 (part 4 of 4)
Gene lists read by software from the paper's tables and supplementary files (Rummagene). Names were converted to human gene symbols, whatever the organism studied; row order is not kept.

Column: 41467_2018_5639_MOESM7_ESM.xlsx-molecules-Unnamed_282
Caption: were the top three candidates (Fig. 1d, Supplementary Fig. 1b–d, and Supplementary Data 4, **5**)  Supplementary Data 4
Genes (10): PRKCD, CCND1, MAPK14, CCNB1, MAPK1, EGFR, ERBB2, YWHAZ, CDKN1A, ERBB3

Column: 41467_2018_5639_MOESM7_ESM.xlsx-molecules-Unnamed_283
Caption: were the top three candidates (Fig. 1d, Supplementary Fig. 1b–d, and Supplementary Data 4, **5**)  Supplementary Data 4
Genes (10): FOXO3, CHEK1, MSH6, FASN, AKT1, RB1, YWHAZ, ERBB2, EGFR, CDKN1B

Column: 41467_2018_5639_MOESM7_ESM.xlsx-molecules-Unnamed_284
Caption: were the top three candidates (Fig. 1d, Supplementary Fig. 1b–d, and Supplementary Data 4, **5**)  Supplementary Data 4
Genes (13): CDKN1A, AR, MAP2K1, ERBB2, CCND1, MAPK1, BCL2L11, YWHAZ, MTOR, FOXO3, CTNNB1, PCNA, CCNB1

Column: 41467_2018_5639_MOESM7_ESM.xlsx-molecules-Unnamed_285
Caption: were the top three candidates (Fig. 1d, Supplementary Fig. 1b–d, and Supplementary Data 4, **5**)  Supplementary Data 4
Genes (9): PARP1, RB1, CDKN1B, BCL2L11, FOXM1, ERBB2, BCL2L1, MAPK1, AKT1

Column: 41467_2018_5639_MOESM7_ESM.xlsx-molecules-Unnamed_286
Caption: were the top three candidates (Fig. 1d, Supplementary Fig. 1b–d, and Supplementary Data 4, **5**)  Supplementary Data 4
Genes (11): CCNB1, PRKCD, FOXO3, BAD, RB1, AR, FOXM1, BCL2L11, CTNNB1, CDKN1A, CCND1

Column: 41467_2018_5639_MOESM7_ESM.xlsx-molecules-Unnamed_287
Caption: were the top three candidates (Fig. 1d, Supplementary Fig. 1b–d, and Supplementary Data 4, **5**)  Supplementary Data 4
Genes (10): CHEK1, PIK3CA, BCL2L11, RB1, FOXO3, EGFR, BCL2L1, MET, PCNA, YWHAZ

Column: 41467_2018_5639_MOESM7_ESM.xlsx-molecules-Unnamed_288
Caption: were the top three candidates (Fig. 1d, Supplementary Fig. 1b–d, and Supplementary Data 4, **5**)  Supplementary Data 4
Genes (13): CCND1, YWHAZ, AKT1, MSH6, FOXO3, LCK, ERBB2, CTNNB1, FASN, MTOR, PIK3CA, FOXM1, MAPK1

Column: 41467_2018_5639_MOESM7_ESM.xlsx-molecules-Unnamed_289
Caption: were the top three candidates (Fig. 1d, Supplementary Fig. 1b–d, and Supplementary Data 4, **5**)  Supplementary Data 4
Genes (10): PCNA, EGFR, MAP2K1, BCL2L1, CCND1, FOXM1, MAPK8, YAP1, BCL2L11, MAPK1

Column: 41467_2018_5639_MOESM7_ESM.xlsx-molecules-Unnamed_290
Caption: were the top three candidates (Fig. 1d, Supplementary Fig. 1b–d, and Supplementary Data 4, **5**)  Supplementary Data 4
Genes (14): FOXM1, FASN, YBX1, MSH6, CTNNB1, RB1, EGFR, MAPK8, CCND1, PDCD4, PCNA, YWHAZ, PARP1, MTOR

Column: 41467_2018_5639_MOESM7_ESM.xlsx-molecules-Unnamed_291
Caption: were the top three candidates (Fig. 1d, Supplementary Fig. 1b–d, and Supplementary Data 4, **5**)  Supplementary Data 4
Genes (13): BAD, SNAI2, MSH6, YWHAZ, AKT1, MAPK8, CTNNB1, RAF1, EGFR, CAV1, CDH1, RB1, CCND1

Column: 41467_2018_5639_MOESM7_ESM.xlsx-molecules-Unnamed_292
Caption: were the top three candidates (Fig. 1d, Supplementary Fig. 1b–d, and Supplementary Data 4, **5**)  Supplementary Data 4
Genes (11): FOXO3, MAPK1, MSH6, AKT1, PCNA, MAP2K1, FASN, SRC, MAPK8, CHEK1, CCNB1

Column: 41467_2018_5639_MOESM7_ESM.xlsx-molecules-Unnamed_293
Caption: were the top three candidates (Fig. 1d, Supplementary Fig. 1b–d, and Supplementary Data 4, **5**)  Supplementary Data 4
Genes (11): BCL2L11, MSH6, MAP2K1, PIK3CA, BCL2L1, NFKB1, LCK, AKT1, ERBB2, PARP1, FOXO3

Column: 41467_2018_5639_MOESM7_ESM.xlsx-molecules-Unnamed_294
Caption: were the top three candidates (Fig. 1d, Supplementary Fig. 1b–d, and Supplementary Data 4, **5**)  Supplementary Data 4
Genes (12): BCL2L11, PIK3CA, PCNA, YBX1, BCL2L1, SRC, PDCD4, MSH6, PARP1, CCND1, BAD, FOXM1

Column: 41467_2018_5639_MOESM7_ESM.xlsx-molecules-Unnamed_295
Caption: were the top three candidates (Fig. 1d, Supplementary Fig. 1b–d, and Supplementary Data 4, **5**)  Supplementary Data 4
Genes (12): MSH6, PRKCD, MAPK1, RB1, PIK3CA, EGFR, CAV1, RAF1, BID, CCNB1, CHEK1, BAD

Column: 41467_2018_5639_MOESM7_ESM.xlsx-molecules-Unnamed_296
Caption: were the top three candidates (Fig. 1d, Supplementary Fig. 1b–d, and Supplementary Data 4, **5**)  Supplementary Data 4
Genes (10): MAPK1, BCL2L11, PIK3CA, CAV1, RB1, CDKN1A, RAF1, LCK, CDH1, CASP7

Column: 41467_2018_5639_MOESM7_ESM.xlsx-molecules-Unnamed_297
Caption: were the top three candidates (Fig. 1d, Supplementary Fig. 1b–d, and Supplementary Data 4, **5**)  Supplementary Data 4
Genes (12): YWHAZ, YWHAB, CTNNB1, CAV1, MAPK1, CDKN1B, PRKCD, CCNB1, MSH6, CDKN1A, RAF1, PIK3CA

Column: 41467_2018_5639_MOESM7_ESM.xlsx-molecules-Unnamed_298
Caption: were the top three candidates (Fig. 1d, Supplementary Fig. 1b–d, and Supplementary Data 4, **5**)  Supplementary Data 4
Genes (12): MET, RAF1, PCNA, FOXM1, ERBB2, CCND1, RB1, CHEK1, CAV1, AKT1, PIK3CA, CDH1

Column: 41467_2018_5639_MOESM7_ESM.xlsx-molecules-Unnamed_299
Caption: were the top three candidates (Fig. 1d, Supplementary Fig. 1b–d, and Supplementary Data 4, **5**)  Supplementary Data 4
Genes (13): FOXO3, YWHAZ, CTNNB1, CCND1, CDKN1A, PIK3CA, ERBB2, CCNB1, EIF4EBP1, MAPK1, RAF1, MAP2K1, FOXM1

Column: 41467_2018_5639_MOESM7_ESM.xlsx-molecules-Unnamed_300
Caption: were the top three candidates (Fig. 1d, Supplementary Fig. 1b–d, and Supplementary Data 4, **5**)  Supplementary Data 4
Genes (12): CTNNB1, EGFR, RB1, CDH1, ERBB2, AKT1, CDKN1B, BAD, PCNA, MAPK1, CHEK1, BCL2L11

Column: 41467_2018_5639_MOESM7_ESM.xlsx-molecules-Unnamed_301
Caption: were the top three candidates (Fig. 1d, Supplementary Fig. 1b–d, and Supplementary Data 4, **5**)  Supplementary Data 4
Genes (12): YWHAZ, FOXO3, LCK, ERBB2, BCL2L11, AR, PIK3CA, CTNNB1, MAPK8, RB1, EGFR, CAV1

Column: 41467_2018_5639_MOESM7_ESM.xlsx-molecules-Unnamed_302
Caption: were the top three candidates (Fig. 1d, Supplementary Fig. 1b–d, and Supplementary Data 4, **5**)  Supplementary Data 4
Genes (15): MET, CDH1, BID, PECAM1, LCK, PIK3CA, CHEK1, PCNA, CCND1, YWHAZ, ERBB2, MAP2K1, AKT1, FOXM1, CDKN1A

Column: 41467_2018_5639_MOESM7_ESM.xlsx-molecules-Unnamed_303
Caption: were the top three candidates (Fig. 1d, Supplementary Fig. 1b–d, and Supplementary Data 4, **5**)  Supplementary Data 4
Genes (15): CDKN1A, BCL2L11, RICTOR, MAP2K1, CTNNB1, PCNA, CCNB1, MAPK1, RAF1, MSH6, CASP7, FOXO3, AKT1, CCND1, MET

Column: 41467_2018_5639_MOESM7_ESM.xlsx-molecules-Unnamed_304
Caption: were the top three candidates (Fig. 1d, Supplementary Fig. 1b–d, and Supplementary Data 4, **5**)  Supplementary Data 4
Genes (10): RB1, FOXO3, CTNNB1, BCL2L11, CCND1, PIK3CA, MAPK14, LCK, MAPK1, MSH6

Column: 41467_2018_5639_MOESM7_ESM.xlsx-molecules-Unnamed_305
Caption: were the top three candidates (Fig. 1d, Supplementary Fig. 1b–d, and Supplementary Data 4, **5**)  Supplementary Data 4
Genes (12): BCL2L11, MAPK8, MAP2K1, BCL2L1, SNAI2, YWHAZ, PIK3CA, CDKN1A, CAV1, BRCA2, LCK, PCNA

Column: 41467_2018_5639_MOESM7_ESM.xlsx-molecules-Unnamed_306
Caption: were the top three candidates (Fig. 1d, Supplementary Fig. 1b–d, and Supplementary Data 4, **5**)  Supplementary Data 4
Genes (9): YWHAZ, MAPK8, AKT1, ERBB2, NFKB1, FOXO3, MAP2K1, SRC, CCND1

Column: 41467_2018_5639_MOESM7_ESM.xlsx-molecules-Unnamed_307
Caption: were the top three candidates (Fig. 1d, Supplementary Fig. 1b–d, and Supplementary Data 4, **5**)  Supplementary Data 4
Genes (8): CDH1, MSH6, YWHAE, PARP1, FOXO3, PCNA, CAV1, GAPDH

Column: 41467_2018_5639_MOESM7_ESM.xlsx-molecules-Unnamed_308
Caption: were the top three candidates (Fig. 1d, Supplementary Fig. 1b–d, and Supplementary Data 4, **5**)  Supplementary Data 4
Genes (12): FOXM1, YWHAB, CCND1, CHEK1, MAPK14, MET, RB1, RPTOR, CDKN1B, CDKN1A, CDH1, PCNA

Column: 41467_2018_5639_MOESM7_ESM.xlsx-molecules-Unnamed_309
Caption: were the top three candidates (Fig. 1d, Supplementary Fig. 1b–d, and Supplementary Data 4, **5**)  Supplementary Data 4
Genes (12): CCNB1, PARP1, SRC, MAPK1, FOXO3, CDH1, CTNNB1, PCNA, NFKB1, BCL2L11, MSH6, FOXM1

Column: 41467_2018_5639_MOESM7_ESM.xlsx-molecules-Unnamed_310
Caption: were the top three candidates (Fig. 1d, Supplementary Fig. 1b–d, and Supplementary Data 4, **5**)  Supplementary Data 4
Genes (12): EGFR, CTNNB1, CHEK1, AKT1, BCL2L11, PCNA, CDKN1A, NFKB1, AR, ERBB2, SRC, PARP1

Column: 41467_2018_5639_MOESM7_ESM.xlsx-molecules-Unnamed_311
Caption: were the top three candidates (Fig. 1d, Supplementary Fig. 1b–d, and Supplementary Data 4, **5**)  Supplementary Data 4
Genes (12): MSH6, MAP2K1, PCNA, FASN, YWHAZ, CHEK1, MET, BCL2L1, YWHAB, ERBB2, SRC, BCL2L11

Column: 41467_2018_5639_MOESM7_ESM.xlsx-molecules-Unnamed_312
Caption: were the top three candidates (Fig. 1d, Supplementary Fig. 1b–d, and Supplementary Data 4, **5**)  Supplementary Data 4
Genes (10): FOXM1, CDH1, CCNB1, LCK, BID, RB1, CHEK1, CCND1, PIK3CA, MTOR

Column: 41467_2018_5639_MOESM7_ESM.xlsx-molecules-Unnamed_313
Caption: were the top three candidates (Fig. 1d, Supplementary Fig. 1b–d, and Supplementary Data 4, **5**)  Supplementary Data 4
Genes (11): CHEK1, MET, CDKN1A, MAP2K1, PRKCD, FASN, CCNB1, BCL2L11, CASP7, MSH6, CTNNB1

Column: 41467_2018_5639_MOESM7_ESM.xlsx-molecules-Unnamed_315
Caption: were the top three candidates (Fig. 1d, Supplementary Fig. 1b–d, and Supplementary Data 4, **5**)  Supplementary Data 4
Genes (9): FOXO3, MSH6, PIK3CA, CAV1, ERBB2, FOXM1, SRC, MAPK8, RAF1

Column: 41467_2018_5639_MOESM7_ESM.xlsx-molecules-Unnamed_316
Caption: were the top three candidates (Fig. 1d, Supplementary Fig. 1b–d, and Supplementary Data 4, **5**)  Supplementary Data 4
Genes (10): MSH6, BAD, CCNB1, CDH1, CCND1, RB1, CAV1, FOXM1, MAPK1, FASN

Column: 41467_2018_5639_MOESM7_ESM.xlsx-molecules-Unnamed_317
Caption: were the top three candidates (Fig. 1d, Supplementary Fig. 1b–d, and Supplementary Data 4, **5**)  Supplementary Data 4
Genes (8): CHEK1, BCL2L11, GAPDH, RB1, NFKB1, YWHAZ, PCNA, CTNNB1

Column: 41467_2018_5639_MOESM7_ESM.xlsx-molecules-Unnamed_318
Caption: were the top three candidates (Fig. 1d, Supplementary Fig. 1b–d, and Supplementary Data 4, **5**)  Supplementary Data 4
Genes (9): CDKN1A, YWHAZ, PARP1, EGFR, AR, ERBB2, MAPK8, RB1, RPS6KA1

Column: 41467_2018_5639_MOESM7_ESM.xlsx-molecules-Unnamed_319
Caption: were the top three candidates (Fig. 1d, Supplementary Fig. 1b–d, and Supplementary Data 4, **5**)  Supplementary Data 4
Genes (12): CHEK1, NFKB1, FOXO3, FOXM1, BID, YBX1, MSH6, LCK, PARP1, PIK3CA, AKT1, PDCD4

Column: 41467_2018_5639_MOESM7_ESM.xlsx-molecules-Unnamed_320
Caption: were the top three candidates (Fig. 1d, Supplementary Fig. 1b–d, and Supplementary Data 4, **5**)  Supplementary Data 4
Genes (11): CASP7, BCL2L11, BCL2L1, CCNB1, RB1, MAPK8, BRCA2, CHEK1, YWHAZ, BID, MAPK1

Column: 41467_2018_5639_MOESM7_ESM.xlsx-molecules-Unnamed_321
Caption: were the top three candidates (Fig. 1d, Supplementary Fig. 1b–d, and Supplementary Data 4, **5**)  Supplementary Data 4
Genes (7): CASP7, FOXO3, MET, BCL2L11, RB1, PCNA, MSH6

Column: 41467_2018_5639_MOESM7_ESM.xlsx-molecules-Unnamed_322
Caption: were the top three candidates (Fig. 1d, Supplementary Fig. 1b–d, and Supplementary Data 4, **5**)  Supplementary Data 4
Genes (9): FOXM1, PIK3CA, MSH6, AR, CAV1, CDKN1A, CCND1, ERBB2, CDH1

Column: 41467_2018_5639_MOESM7_ESM.xlsx-molecules-Unnamed_323
Caption: were the top three candidates (Fig. 1d, Supplementary Fig. 1b–d, and Supplementary Data 4, **5**)  Supplementary Data 4
Genes (9): BID, PCNA, CTNNB1, CHEK1, MSH6, SRC, PIK3CA, LCK, FOXM1

Column: 41467_2018_5639_MOESM7_ESM.xlsx-molecules-Unnamed_324
Caption: were the top three candidates (Fig. 1d, Supplementary Fig. 1b–d, and Supplementary Data 4, **5**)  Supplementary Data 4
Genes (10): MAPK1, LCK, FOXO3, PIK3CA, SRSF1, CCNB1, MAPK8, RAF1, CASP7, BCL2L1

Column: 41467_2018_5639_MOESM7_ESM.xlsx-molecules-Unnamed_325
Caption: were the top three candidates (Fig. 1d, Supplementary Fig. 1b–d, and Supplementary Data 4, **5**)  Supplementary Data 4
Genes (7): RB1, MAPK14, MSH6, PCNA, YWHAZ, CCND1, BAD

Column: 41467_2018_5639_MOESM7_ESM.xlsx-molecules-Unnamed_326
Caption: were the top three candidates (Fig. 1d, Supplementary Fig. 1b–d, and Supplementary Data 4, **5**)  Supplementary Data 4
Genes (9): BID, CAV1, YWHAZ, CHEK1, LCK, MAPK8, PIK3CA, AR, ERBB2

Column: 41467_2018_5639_MOESM7_ESM.xlsx-molecules-Unnamed_327
Caption: were the top three candidates (Fig. 1d, Supplementary Fig. 1b–d, and Supplementary Data 4, **5**)  Supplementary Data 4
Genes (11): CDKN1A, EGFR, ERBB2, MAPK14, YWHAZ, CCNB1, PIK3CA, MAPK8, MET, AKT1, SMAD4

Column: 41467_2018_5639_MOESM7_ESM.xlsx-molecules-Unnamed_328
Caption: were the top three candidates (Fig. 1d, Supplementary Fig. 1b–d, and Supplementary Data 4, **5**)  Supplementary Data 4
Genes (8): RAF1, CHEK1, MAPK1, CCNB1, SMAD4, CDKN1A, CCND1, BID

Column: 41467_2018_5639_MOESM7_ESM.xlsx-molecules-Unnamed_329
Caption: were the top three candidates (Fig. 1d, Supplementary Fig. 1b–d, and Supplementary Data 4, **5**)  Supplementary Data 4
Genes (6): ERBB2, RB1, FOXO3, CASP7, CHEK1, CDH1

Column: 41467_2018_5639_MOESM7_ESM.xlsx-molecules-Unnamed_330
Caption: were the top three candidates (Fig. 1d, Supplementary Fig. 1b–d, and Supplementary Data 4, **5**)  Supplementary Data 4
Genes (9): AKT1, ERBB2, CCND1, CTNNB1, MSH6, BCL2L11, FOXM1, YWHAZ, FOXO3

Column: 41467_2018_5639_MOESM7_ESM.xlsx-molecules-Unnamed_331
Caption: were the top three candidates (Fig. 1d, Supplementary Fig. 1b–d, and Supplementary Data 4, **5**)  Supplementary Data 4
Genes (6): PIK3CA, AKT1, LCK, FOXO3, MAPK1, ERBB2

Column: 41467_2018_5639_MOESM7_ESM.xlsx-molecules-Unnamed_332
Caption: were the top three candidates (Fig. 1d, Supplementary Fig. 1b–d, and Supplementary Data 4, **5**)  Supplementary Data 4
Genes (7): CCND1, CDKN1A, MAP2K1, PCNA, MAPK8, AR, MAPK1

Column: 41467_2018_5639_MOESM7_ESM.xlsx-molecules-Unnamed_333
Caption: were the top three candidates (Fig. 1d, Supplementary Fig. 1b–d, and Supplementary Data 4, **5**)  Supplementary Data 4
Genes (8): MAPK14, PCNA, CDKN1B, YWHAZ, RB1, CAV1, CDH1, CDKN1A

Column: 41467_2018_5639_MOESM7_ESM.xlsx-molecules-Unnamed_334
Caption: were the top three candidates (Fig. 1d, Supplementary Fig. 1b–d, and Supplementary Data 4, **5**)  Supplementary Data 4
Genes (7): CTNNB1, BCL2L11, RB1, CDH1, CCND1, CAV1, CDKN1B

Column: 41467_2018_5639_MOESM7_ESM.xlsx-molecules-Unnamed_335
Caption: were the top three candidates (Fig. 1d, Supplementary Fig. 1b–d, and Supplementary Data 4, **5**)  Supplementary Data 4
Genes (5): BCL2L11, CTNNB1, RB1, FOXM1, CDKN1B

Column: 41467_2018_5639_MOESM7_ESM.xlsx-molecules-Unnamed_336
Caption: were the top three candidates (Fig. 1d, Supplementary Fig. 1b–d, and Supplementary Data 4, **5**)  Supplementary Data 4
Genes (8): MET, FOXM1, PIK3CA, GAPDH, BCL2L11, YWHAE, LCK, CTNNB1

Column: 41467_2018_5639_MOESM7_ESM.xlsx-molecules-Unnamed_337
Caption: were the top three candidates (Fig. 1d, Supplementary Fig. 1b–d, and Supplementary Data 4, **5**)  Supplementary Data 4
Genes (13): MAPK1, MTOR, CTNNB1, PCNA, MAPK8, CCNB1, FOXM1, MET, EGFR, SRC, PIK3CA, YWHAZ, MAP2K1

Column: 41467_2018_5639_MOESM7_ESM.xlsx-molecules-Unnamed_338
Caption: were the top three candidates (Fig. 1d, Supplementary Fig. 1b–d, and Supplementary Data 4, **5**)  Supplementary Data 4
Genes (9): PIK3CA, MAPK8, MTOR, ERBB2, YAP1, MET, FOXM1, YWHAZ, AKT1

Column: 41467_2018_5639_MOESM7_ESM.xlsx-molecules-Unnamed_339
Caption: were the top three candidates (Fig. 1d, Supplementary Fig. 1b–d, and Supplementary Data 4, **5**)  Supplementary Data 4
Genes (11): YWHAZ, MET, MSH6, FASN, NFKB1, MTOR, PIK3CA, EGFR, BCL2L11, FOXO3, BCL2L1

Column: 41467_2018_5639_MOESM7_ESM.xlsx-molecules-Unnamed_340
Caption: were the top three candidates (Fig. 1d, Supplementary Fig. 1b–d, and Supplementary Data 4, **5**)  Supplementary Data 4
Genes (12): MSH6, CAV1, MAP2K1, CCND1, PCNA, MTOR, YWHAZ, SNAI2, PARP1, CHEK1, YAP1, BID

Column: 41467_2018_5639_MOESM7_ESM.xlsx-molecules-Unnamed_341
Caption: were the top three candidates (Fig. 1d, Supplementary Fig. 1b–d, and Supplementary Data 4, **5**)  Supplementary Data 4
Genes (8): YAP1, CDKN1A, MSH6, EGFR, CHEK1, MET, YWHAB, CASP7

Column: 41467_2018_5639_MOESM7_ESM.xlsx-molecules-Unnamed_342
Caption: were the top three candidates (Fig. 1d, Supplementary Fig. 1b–d, and Supplementary Data 4, **5**)  Supplementary Data 4
Genes (10): CCNB1, EGFR, YWHAZ, CCND1, FASN, MTOR, MSH6, SRC, FOXO3, MAPK1

Column: 41467_2018_5639_MOESM7_ESM.xlsx-molecules-Unnamed_343
Caption: were the top three candidates (Fig. 1d, Supplementary Fig. 1b–d, and Supplementary Data 4, **5**)  Supplementary Data 4
Genes (11): AKT1, CAV1, MAPK1, ERBB2, SRC, CHEK1, MET, MSH6, PARP1, CCNB1, PIK3CA

Column: 41467_2018_5639_MOESM7_ESM.xlsx-molecules-Unnamed_344
Caption: were the top three candidates (Fig. 1d, Supplementary Fig. 1b–d, and Supplementary Data 4, **5**)  Supplementary Data 4
Genes (8): BCL2L11, FOXM1, MSH6, CCND1, AKT1, BCL2L1, ERBB2, FASN

Column: 41467_2018_5639_MOESM7_ESM.xlsx-molecules-Unnamed_345
Caption: were the top three candidates (Fig. 1d, Supplementary Fig. 1b–d, and Supplementary Data 4, **5**)  Supplementary Data 4
Genes (10): BID, MAPK1, SRC, CHEK1, BCL2L1, CTNNB1, MAPK8, BCL2L11, CCNB1, RB1

Column: 41467_2018_5639_MOESM7_ESM.xlsx-molecules-Unnamed_346
Caption: were the top three candidates (Fig. 1d, Supplementary Fig. 1b–d, and Supplementary Data 4, **5**)  Supplementary Data 4
Genes (11): SRC, CHEK1, BCL2L11, EGFR, CASP7, AKT1, CDKN1A, RB1, BID, MAPK14, ERBB2

Column: 41467_2018_5639_MOESM7_ESM.xlsx-molecules-Unnamed_347
Caption: were the top three candidates (Fig. 1d, Supplementary Fig. 1b–d, and Supplementary Data 4, **5**)  Supplementary Data 4
Genes (9): MAPK8, BCL2L11, PIK3CA, BCL2L1, CAV1, CDKN1A, MSH6, YWHAZ, CASP7

Column: 41467_2018_5639_MOESM7_ESM.xlsx-molecules-Unnamed_348
Caption: were the top three candidates (Fig. 1d, Supplementary Fig. 1b–d, and Supplementary Data 4, **5**)  Supplementary Data 4
Genes (11): CAV1, PARP1, EIF4EBP1, CCNB1, CHEK1, FOXM1, FASN, CCND1, PCNA, BID, RB1

Column: 41467_2018_5639_MOESM7_ESM.xlsx-molecules-Unnamed_349
Caption: were the top three candidates (Fig. 1d, Supplementary Fig. 1b–d, and Supplementary Data 4, **5**)  Supplementary Data 4
Genes (12): CDH1, CDKN1A, BCL2L11, CTNNB1, MAPK1, CCND1, AR, LCK, SRC, CASP7, CCNB1, FOXM1

Column: 41467_2018_5639_MOESM7_ESM.xlsx-molecules-Unnamed_350
Caption: were the top three candidates (Fig. 1d, Supplementary Fig. 1b–d, and Supplementary Data 4, **5**)  Supplementary Data 4
Genes (12): RB1, AKT1, MSH6, CAV1, PCNA, RAF1, MET, CTNNB1, ERBB2, EGFR, FOXO3, CDKN1A

Column: 41467_2018_5639_MOESM7_ESM.xlsx-molecules-Unnamed_351
Caption: were the top three candidates (Fig. 1d, Supplementary Fig. 1b–d, and Supplementary Data 4, **5**)  Supplementary Data 4
Genes (12): FOXM1, PIK3R1, PECAM1, CCNB1, PIK3CA, ERBB2, MAPK8, AR, YWHAZ, BCL2L11, BCL2L1, PCNA

Column: 41467_2018_5639_MOESM7_ESM.xlsx-molecules-Unnamed_352
Caption: were the top three candidates (Fig. 1d, Supplementary Fig. 1b–d, and Supplementary Data 4, **5**)  Supplementary Data 4
Genes (11): FOXO3, EGFR, YWHAZ, FOXM1, BID, NFKB1, RB1, CCND1, CCNB1, CHEK1, MAPK1

Column: 41467_2018_5639_MOESM7_ESM.xlsx-molecules-Unnamed_353
Caption: were the top three candidates (Fig. 1d, Supplementary Fig. 1b–d, and Supplementary Data 4, **5**)  Supplementary Data 4
Genes (8): LCK, PIK3CA, PCNA, CASP7, CTNNB1, CDKN1A, MSH6, BCL2L11

Column: 41467_2018_5639_MOESM7_ESM.xlsx-molecules-Unnamed_354
Caption: were the top three candidates (Fig. 1d, Supplementary Fig. 1b–d, and Supplementary Data 4, **5**)  Supplementary Data 4
Genes (10): FOXO3, YWHAZ, PCNA, CDH1, ERBB2, AR, MAPK8, CDKN1A, CAV1, FASN

Column: 41467_2018_5639_MOESM7_ESM.xlsx-molecules-Unnamed_355
Caption: were the top three candidates (Fig. 1d, Supplementary Fig. 1b–d, and Supplementary Data 4, **5**)  Supplementary Data 4
Genes (12): AR, BID, LCK, MAPK14, CTNNB1, CHEK1, ERBB2, CCND1, PIK3CA, BCL2L11, EGFR, RB1

Column: 41467_2018_5639_MOESM7_ESM.xlsx-molecules-Unnamed_356
Caption: were the top three candidates (Fig. 1d, Supplementary Fig. 1b–d, and Supplementary Data 4, **5**)  Supplementary Data 4
Genes (10): EGFR, MSH6, CCND1, GAPDH, MET, CASP7, NFKB1, PCNA, YWHAZ, MAPK8

Column: 41467_2018_5639_MOESM7_ESM.xlsx-molecules-Unnamed_357
Caption: were the top three candidates (Fig. 1d, Supplementary Fig. 1b–d, and Supplementary Data 4, **5**)  Supplementary Data 4
Genes (11): RB1, MSH6, MET, LCK, MAPK14, PIK3CA, FOXO3, YWHAZ, FOXM1, MAPK8, CCNB1

Column: 41467_2018_5639_MOESM7_ESM.xlsx-molecules-Unnamed_358
Caption: were the top three candidates (Fig. 1d, Supplementary Fig. 1b–d, and Supplementary Data 4, **5**)  Supplementary Data 4
Genes (10): CCNB1, CCND1, YAP1, PRKCD, MAPK8, CHEK1, CTNNB1, BCL2L11, NFKB1, YWHAZ

Column: 41467_2018_5639_MOESM7_ESM.xlsx-molecules-Unnamed_359
Caption: were the top three candidates (Fig. 1d, Supplementary Fig. 1b–d, and Supplementary Data 4, **5**)  Supplementary Data 4
Genes (9): CDH1, PCNA, FOXM1, CDKN1A, MAPK8, MSH6, MAPK14, FASN, MAPK1

Column: 41467_2018_5639_MOESM7_ESM.xlsx-molecules-Unnamed_360
Caption: were the top three candidates (Fig. 1d, Supplementary Fig. 1b–d, and Supplementary Data 4, **5**)  Supplementary Data 4
Genes (13): MAPK1, ERBB2, LCK, MET, PIK3CA, RAF1, BCL2L1, EGFR, MSH6, RB1, YWHAZ, CDH1, CAV1

Column: 41467_2018_5639_MOESM7_ESM.xlsx-molecules-Unnamed_361
Caption: were the top three candidates (Fig. 1d, Supplementary Fig. 1b–d, and Supplementary Data 4, **5**)  Supplementary Data 4
Genes (10): GAPDH, MAPK8, CTNNB1, CCND1, PCNA, CDKN1A, CHEK1, PECAM1, YWHAZ, RB1

Column: 41467_2018_5639_MOESM7_ESM.xlsx-molecules-Unnamed_362
Caption: were the top three candidates (Fig. 1d, Supplementary Fig. 1b–d, and Supplementary Data 4, **5**)  Supplementary Data 4
Genes (11): SMAD4, ERBB2, MAPK14, YWHAZ, FOXO3, YWHAB, CDH1, CCNB1, CDKN1A, MAPK8, FOXM1

Column: 41467_2018_5639_MOESM7_ESM.xlsx-molecules-Unnamed_363
Caption: were the top three candidates (Fig. 1d, Supplementary Fig. 1b–d, and Supplementary Data 4, **5**)  Supplementary Data 4
Genes (10): BAD, PRKCD, BCL2L11, NFKB1, FOXM1, CHEK1, CTNNB1, FOXO3, MAPK14, CCND1

Column: 41467_2018_5639_MOESM7_ESM.xlsx-molecules-Unnamed_364
Caption: were the top three candidates (Fig. 1d, Supplementary Fig. 1b–d, and Supplementary Data 4, **5**)  Supplementary Data 4
Genes (9): AKT1, ERBB2, PRKCD, FASN, MAPK1, CDKN1A, SMAD4, PCNA, CCNB1

Column: 41467_2018_5639_MOESM7_ESM.xlsx-molecules-Unnamed_365
Caption: were the top three candidates (Fig. 1d, Supplementary Fig. 1b–d, and Supplementary Data 4, **5**)  Supplementary Data 4
Genes (11): EGFR, FOXO3, CCND1, ERBB2, AKT1, ERBB3, RAF1, MSH6, RB1, CHEK1, YAP1

Column: 41467_2018_5639_MOESM7_ESM.xlsx-molecules-Unnamed_366
Caption: were the top three candidates (Fig. 1d, Supplementary Fig. 1b–d, and Supplementary Data 4, **5**)  Supplementary Data 4
Genes (10): MAPK1, ERBB2, MAP2K1, AR, FOXO3, FASN, PCNA, GAPDH, MSH6, YWHAB

Column: 41467_2018_5639_MOESM7_ESM.xlsx-molecules-Unnamed_367
Caption: were the top three candidates (Fig. 1d, Supplementary Fig. 1b–d, and Supplementary Data 4, **5**)  Supplementary Data 4
Genes (11): FOXM1, CDKN1B, RB1, FOXO3, PIK3CA, AKT1, CCND1, YBX1, RPTOR, BAD, MET

Column: 41467_2018_5639_MOESM7_ESM.xlsx-molecules-Unnamed_368
Caption: were the top three candidates (Fig. 1d, Supplementary Fig. 1b–d, and Supplementary Data 4, **5**)  Supplementary Data 4
Genes (12): BID, CHEK1, YWHAE, PRKCD, CAV1, CTNNB1, MAPK1, BCL2L11, CDH1, AR, PIK3CA, PIK3R1

Column: 41467_2018_5639_MOESM7_ESM.xlsx-molecules-Unnamed_369
Caption: were the top three candidates (Fig. 1d, Supplementary Fig. 1b–d, and Supplementary Data 4, **5**)  Supplementary Data 4
Genes (8): DVL3, CAV1, MET, PIK3CA, MAPK1, PECAM1, PCNA, MSH6

Column: 41467_2018_5639_MOESM7_ESM.xlsx-molecules-Unnamed_370
Caption: were the top three candidates (Fig. 1d, Supplementary Fig. 1b–d, and Supplementary Data 4, **5**)  Supplementary Data 4
Genes (8): AR, SNAI2, PIK3CA, YWHAZ, LCK, RAF1, SRC, RB1

Column: 41467_2018_5639_MOESM7_ESM.xlsx-molecules-Unnamed_371
Caption: were the top three candidates (Fig. 1d, Supplementary Fig. 1b–d, and Supplementary Data 4, **5**)  Supplementary Data 4
Genes (6): YWHAZ, FOXO3, MTOR, CDKN1B, YWHAB, MET

Column: 41467_2018_5639_MOESM7_ESM.xlsx-molecules-Unnamed_372
Caption: were the top three candidates (Fig. 1d, Supplementary Fig. 1b–d, and Supplementary Data 4, **5**)  Supplementary Data 4
Genes (7): CCND1, YAP1, CDKN1B, FOXM1, BAD, BCL2L11, PECAM1

Column: 41467_2018_5639_MOESM7_ESM.xlsx-molecules-Unnamed_373
Caption: were the top three candidates (Fig. 1d, Supplementary Fig. 1b–d, and Supplementary Data 4, **5**)  Supplementary Data 4
Genes (6): CDKN1A, PRKCD, MAPK8, EGFR, CCNB1, CTNNB1

Column: 41467_2018_5639_MOESM7_ESM.xlsx-molecules-Unnamed_374
Caption: were the top three candidates (Fig. 1d, Supplementary Fig. 1b–d, and Supplementary Data 4, **5**)  Supplementary Data 4
Genes (5): PCNA, YWHAZ, FOXM1, CHEK1, CCNB1

Column: 41467_2018_5639_MOESM7_ESM.xlsx-molecules-Unnamed_375
Caption: were the top three candidates (Fig. 1d, Supplementary Fig. 1b–d, and Supplementary Data 4, **5**)  Supplementary Data 4
Genes (9): PIK3CA, BCL2L11, MSH6, ERBB2, CTNNB1, CCND1, YWHAE, MET, SNAI2

Column: 41467_2018_5639_MOESM7_ESM.xlsx-molecules-Unnamed_376
Caption: were the top three candidates (Fig. 1d, Supplementary Fig. 1b–d, and Supplementary Data 4, **5**)  Supplementary Data 4
Genes (10): CAV1, AKT1, MSH6, RPTOR, YWHAZ, MAPK1, CDKN1A, CDH1, FASN, MTOR

Column: 41467_2018_5639_MOESM7_ESM.xlsx-molecules-Unnamed_377
Caption: were the top three candidates (Fig. 1d, Supplementary Fig. 1b–d, and Supplementary Data 4, **5**)  Supplementary Data 4
Genes (6): ERBB2, RB1, YAP1, CCNB1, SRC, MAPK1

Column: 41467_2018_5639_MOESM7_ESM.xlsx-molecules-Unnamed_378
Caption: were the top three candidates (Fig. 1d, Supplementary Fig. 1b–d, and Supplementary Data 4, **5**)  Supplementary Data 4
Genes (6): MSH6, PIK3CA, CAV1, ERBB2, YWHAZ, AKT1

Column: 41467_2018_5639_MOESM7_ESM.xlsx-molecules-Unnamed_379
Caption: were the top three candidates (Fig. 1d, Supplementary Fig. 1b–d, and Supplementary Data 4, **5**)  Supplementary Data 4
Genes (5): BCL2L11, BCL2L1, GAPDH, EGFR, AKT1

Column: 41467_2018_5639_MOESM7_ESM.xlsx-molecules-Unnamed_381
Caption: were the top three candidates (Fig. 1d, Supplementary Fig. 1b–d, and Supplementary Data 4, **5**)  Supplementary Data 4
Genes (7): PRKCD, CHEK1, CASP7, BCL2L11, CDKN1A, MSH6, BCL2L1

Column: 41467_2018_5639_MOESM7_ESM.xlsx-molecules-Unnamed_386
Caption: were the top three candidates (Fig. 1d, Supplementary Fig. 1b–d, and Supplementary Data 4, **5**)  Supplementary Data 4
Genes (7): EGFR, FOXO3, SRC, MAPK1, RB1, YWHAB, CCNB1

Column: 41467_2018_5639_MOESM7_ESM.xlsx-molecules-Unnamed_387
Caption: were the top three candidates (Fig. 1d, Supplementary Fig. 1b–d, and Supplementary Data 4, **5**)  Supplementary Data 4
Genes (7): CCND1, ERBB2, LCK, MAP2K1, AKT1, BAD, PCNA

Column: 41467_2018_5639_MOESM7_ESM.xlsx-molecules-Unnamed_388
Caption: were the top three candidates (Fig. 1d, Supplementary Fig. 1b–d, and Supplementary Data 4, **5**)  Supplementary Data 4
Genes (5): MAPK8, BCL2L11, YWHAZ, FOXM1, BCL2L1

Column: 41467_2018_5639_MOESM7_ESM.xlsx-molecules-Unnamed_390
Caption: were the top three candidates (Fig. 1d, Supplementary Fig. 1b–d, and Supplementary Data 4, **5**)  Supplementary Data 4
Genes (7): FOXM1, YWHAE, NFKB1, BAD, CDKN1A, CASP7, PCNA

Column: 41467_2018_5639_MOESM7_ESM.xlsx-molecules-Unnamed_391
Caption: were the top three candidates (Fig. 1d, Supplementary Fig. 1b–d, and Supplementary Data 4, **5**)  Supplementary Data 4
Genes (5): MET, CAV1, MSH6, RPTOR, AKT1

Column: 41467_2018_5639_MOESM7_ESM.xlsx-molecules-Unnamed_398
Caption: were the top three candidates (Fig. 1d, Supplementary Fig. 1b–d, and Supplementary Data 4, **5**)  Supplementary Data 4
Genes (5): RAF1, MAPK1, EGFR, CCNB1, RB1

Column: 41467_2018_5639_MOESM7_ESM.xlsx-molecules-Unnamed_416
Caption: were the top three candidates (Fig. 1d, Supplementary Fig. 1b–d, and Supplementary Data 4, **5**)  Supplementary Data 4
Genes (5): SRC, CHEK1, MSH6, BID, FASN
